Paper: PMC11024199
Source: Rummagene, which extracts columns of genes from supplementary tables. Genes are given as human symbols even where the study used another organism, and not in the table's order.

Column: 41419_2024_Article_6664.nxml-Table_1-Molecule
Genes (7): FTO IGF2BP2 METTL14 METTL3 VIRMA YTHDC1 YTHDF2
